Paper: PMC11383356
Source: Rummagene, which extracts columns of genes from supplementary tables. Genes are given as human symbols even where the study used another organism, and not in the table's order.

Column: jciinsight-9-180750-s100.pdf-15-IL-17F
Genes (17): ACE2, CCL26, CXCL10, CXCL9, FGF7, IL1A, IL2, IL22, IL31, IL33, IL34, IL4, IL6, IL7, LIF, SPP1, TNFSF14

Column: jciinsight-9-180750-s100.pdf-18-Epitope
Genes (8): CD14, CD19, CD38, CD4, CD69, CD8A, TNFRSF4, TNFRSF9
